Gene lists read by software from the paper's tables and supplementary files (Rummagene). Names were converted to human gene symbols, whatever the organism studied; row order is not kept.

Genes (679): ARL6IP1 AFP ANP32B RPL18A FAU RPL23 CENPU ATP5F1C FZD5 SCD5 LSM5 H2AZ1 SELENOP RSPO3 DTYMK ATP5PB SIVA1 UQCRH EIF3I ASRGL1 SPTLC3 COX4I1 CCND1 RPS3A EIF1AX CA4 VIM APOC1 TGIF1 RCN2 NFYB TAGLN FGA ERGIC3 CYBA HMGA1 OSTC NDUFC2 RACK1 SLC16A1 CCNG2 RPS5 RPL24 SMC3 MKI67 DUSP9 GSTA1 RPS17 PDIA6 PSAT1 TUBB APOE TNFRSF12A BSG CALD1 HEBP1 CALU RPL7 GSTA2 KYNU LAMC1 SNRPD2 ATP5PD MID1 COL4A1 LSM6 TMEM14A RPL22L1 ANKRD1 DAD1 EIF6 ODC1 EPB41L2 COX5A PSMA4 BTF3 HNRNPA1 PTPN13 LY6E RPL27A RPS20 RAMP1 COX6B1 CNBP IFITM3 KDELR1 YAP1 ACSL3 B2M NQO2 GOLM1 TXN FAM162B TDP2 AJUBA KRT18 PDLIM1 PLAAT3 RPL30 FOXA1 ECHS1 SRI TPM3 IDH2 TMEM258 HEG1 CBX3 PSMD8 HMGB2 S100A16 RPS13 CD63 RPS27L SAT1 PCSK5 TSPAN13 MYL12B CSNK2B IGFBP6 P4HA1 SMARCB1 PDHA1 EPHA7 MGST3 GNPDA1 SNRPD1 APOA1 ACOT13 SLC31A1 PDIA3 EFNB2 CDK4 ATP5MC2 TCP1 NDUFB6 ASPH HNRNPF ANKS1A EZR RPS21 F2RL1 ITM2C ATP11C SNRPD3 NDUFA6 LSM3 PRR13 SOD1 RPS15A AIMP1 EIF3H PSMG1 PCLAF NDUFB9 SLIRP FOSL2 HILPDA ENO1 UBE2T RPS23 BAX RPL32 WEE1 TXNDC17 MPC2 B4GALT1 LYAR PPIA GYPC CKB PKDCC OSR2 LDHA NME1 PABPC1 IDH1 PHLDA1 CLNS1A PPIB PPP1CA TFF3 RPL17 IMP3 AHNAK CST3 RPL9 POLE4 LDHB FBLN1 APOM KIT RAB11FIP4 HSPD1 PA2G4 CLTA TOP2A HLA-DPB1 SOSTDC1 TECR RPS8 SLC1A3 TIMP1 MCM3 ADM CD302 APOA2 RPS25 CCND2 NUTF2 PSMB2 DST AK2 DENND2C SPARC REEP6 MYOF EIF3K IGFBP2 FKBP3 S100A13 DNPH1 CCNB1IP1 DCTPP1 MAGOH IMPDH2 RPS11 TPI1 GSTP1 RPL38 RPL6 RPL36 RSL24D1 PHGDH AK4 COL2A1 TBL1XR1 NPM1 GPC3 PRDX3 H4C3 SRSF7 CNIH4 UBE2I RCC2 F2R ARHGAP18 DERA HIKESHI PRR15 ARPC3 MDK EDF1 EIF3D EXT1 MTTP LGALS2 PITX2 TUBA1B RPL10 XRCC5 GAMT ASPM DDAH2 HSP90AA1 RPSA NTF3 HAUS1 CTSC ATP5MF RPL35A RANBP1 YEATS4 PSMB3 RPS15 CENPF BEX5 MFAP2 GCAT SLC25A3 THRB RPS7 PRSS2 CLDN1 SLC25A5 ATP5MC3 PROM1 FBL CAMK2D HNRNPM PKP2 RAB34 CFL1 RPS16 BZW2 PTTG1 CLDN7 HSPE1 ANP32E RAN FLNB PAICS BCL2L12 LSM7 GADL1 FGB LAPTM4A LBH RTRAF RBP4 RPL34 COX5B STRAP ISG15 WDR77 CENPN MSH6 NBEAL1 EIF3M TPM2 EIF3F SNX5 ZFP42 ANKRD33B UXT WNT5A APRT RPS27 CUTA RPL3 HLA-C FGFR1 RPL21 PRDX1 LSM4 FABP5 EIF4EBP1 NUCLEOLIN RPN2 NDUFB10 TSPAN6 PIEZO2 PSMA3 MYCN GLIS3 UBXN1 RPS26 AMD1 SSBP1 PRDX4 RPL22 HSPA8 PRDM1 ERRFI1 NASP UQCRB LGALS3 RPL12 RPL13 COL4A2 RPS10 SUMO2 TXNDC12 TCF7L2 GINS2 RPL28 MIX23 PCDH7 PARK7 AHCY DEK XRN2 CENPW RPL14 MRPL16 PDCD5 NAP1L1 TMEM123 TKT SLC7A11 MRPL14 CCT2 MDH1 JPT1 CNN3 RPL10A COX7C HMGCS2 LTBP1 RPL35 RPL26 SEPTIN11 MGST1 AIF1L FZD4 ENY2 SERPINH1 SERPINB6 HSP90AB1 RPS6 AMOT MYL12A EEF1A1 NDUFS5 EEF2 ASAH1 TPRKB SEC11A HNRNPA1L2 PEBP1 RPS4X FUNDC2 SPTSSA FGFR2 PRTG KRT8 CHCHD2 GCSH BIRC5 SF3B6 CMBL RPS19 PGAM1 CENPH NDUFB4 GATM ANXA3 KDM6A ANXA2 CCDC80 S100A11 RPL5 FSTL1 RPS24 ARF4 FKBP11 CA2 TRMT112 SPART RHOC COXFA4 MAD2L1 SSB RPL37 SLC20A1 GGCT MTCL1 GSTO1 MACROH2A1 CSRP2 RPLP1 TLN2 SSR2 GGH HMGA2 ATP5PF MRPL13 ADD3 PAFAH1B3 ATP5PO SLC3A2 RBMX TRIM71 RPL39 MYL3 LAPTM4B CPM EIF5A TTR IGFBP3 RPLP0 FN1 SMS ATIC UACA CKS2 PHF5A GPX8 PTN ID2 ATP5F1A KNOP1 REST MAF DECR1 FILIP1L ERH GOLIM4 PARP1 FRMD4A KRTCAP2 CCNG1 TMSB15A TPM1 EPAS1 CDH6 CDX2 RPS27A FRZB MIF RSL1D1 GAPDH TSPAN3 HNRNPDL RPLP2 GJA1 HERPUD1 TMEM97 DNAJC15 SEMA3E S100A14 SUCLG1 HES1 UBA52 NDUFS6 EBP MRPL32 HSPG2 CNN2 DPP4 PTGR1 HNRNPC MMD TOMM7 CLIC1 PCNA S100A6 TPM4 AKAP7 HLA-DQB1 BEX3 BDH2 GMNN SNRPF PET117 MRPL51 APOB ZFP36L1 GLO1 FGG FSCN1 RRBP1 RRM2 SNRPA1 EEF1D GLUD1 PLIN2 WWC1 VTN NDRG1 PHPT1 EIF2S3 RPL13A RPL23A EIF3E RPA3 TMEM256 FRAS1 RPS14 ALDH3A2 CTNND2 USP1 ORC6 LIN28A EHBP1 SERPINB9 RPL31 NUCKS1 APLP2 SOX4 HSP90B1 ERP29 PRMT1 ILF2 NPC2 VDAC1 TCEAL9 P4HA2 MRPL11 HMGB1 RPL11 NPM3 SNRPB2 PSMA5 CKS1B TUBA1C ABRACL OLA1 NRP2 THYN1 NACA CD59 ATP5F1B COL18A1 CLDN6 HNRNPD MRPL3 RESF1 PLA2G7 FAM162A PSMB7 RPL36A TMEM37 VDAC2 PSMA7 PRDX6 MAGI1 TMED9 RPL18 RNASE1 H3-3A PSME1 RPS12 NHP2 MFF RPL19 MPHOSPH6 RPL8 PSMA2 RPS18 PPP1CC EEF1B2 UBE2C RPL15 SNRPB PMF1 EIF3L ATF7IP2 GLRX3 B4GALT4 ETFB TIMM10 SRP14 PDE3A AMBP SRSF3 PKM PPA1 POMP MRPL18 TAF1D FZD7 LAMA1 ALDOA PFN1 STOML2 RNASEH2B RPL7A NDUFB11 TMPO PSMB1 PTMA UTRN CDS1 GATA4 PSMB6 FABP1 RPS4Y1 KPNA2 CLIC6 TMEM141 PRDX2 HINT1 ANP32A S100A10 SUB1 YWHAQ RPS2 RPL29 MRPS26 SNRPE RPL27 KLF5 SKP1 RPS9 DDOST TMEM98 TMEM14C CD99 ZFP36L2
Column: mmc8.xlsx-Liver-ensembl_id; mmc8.xlsx-Liver-gene

Genes (400): RPS8 HSPE1 PSMB7 PSMA4 PLIN2 LYPD6B RPL36 NDUFB9 STOML2 TTYH1 RPS5 WASF3 RPL18 SVIL RPS10 NME1 PARD3 TMSB15A LAPTM4A RPLP2 TPRKB RPL35 GAPDH QARS1 BEX5 FZD7 CNN3 CTDSPL RPL3 KRT18 FAU GYPC CDK4 H2AZ2 SLC4A4 TTN FLRT2 RPS19 FN1 GDE1 EEF1B2 TUBB ATP5MC2 RESF1 NR6A1 FBL BSG RTRAF RPS27 CD63 PDE3A COXFA4 SRI NQO2 RHOU NACA RPL22L1 GLUL CLNS1A RPL5 ANP32E SPINT2 RSL1D1 RPS12 IGF2 RPL8 GNG5 ERGIC3 PFDN5 CLU CDKN3 COL2A1 MGST1 SPOCK1 TPGS2 EEF1E1 COL4A5 COX4I1 NMT2 GSTO1 CALB1 KCTD16 GNPDA1 EEF1D PTPRU CD99 TKT RPS7 CTSL RPS14 RPL13A TFF3 GCSH STAR ID2 TMEM106C TPI1 NUCLEOLIN RPS16 UTRN DLL1 PRDX4 PSMB4 LARS1 TMEM123 RPL18A RPL30 ONECUT1 RPL15 BMP7 CLIC1 EIF3H RPA3 RAB34 SNRPE MAGI1 DEK MAP7 RPS25 LRRN1 EIF3F GATM RPS20 NAP1L1 RPL21 FRMD4A RPL11 EEF2 MACROH2A1 CYBA SPTLC3 ECE1 RPL7 H3-3A JAG1 DDOST SNRPD2 ERBB3 SERINC5 SOX9 RPS6 STAT1 HSPD1 CNIH1 LYPD6 LSM5 UBA52 NDUFS5 HNF1B DNAJC15 TOP2A EIF3M HNRNPA1L2 RPL10A RPL27 LARGE1 RAB13 TRIM71 RPL39 TGFB2 RNF5 CKS2 EIF2S3 NOP53 CIRBP OSTC RPS13 MYLIP GSTP1 IMPDH2 RPL10 RPLP1 AHCY LAPTM4B DLK1 HSP90AB1 WEE1 SOX6 EEF1A1 APEX1 NBEAL1 B2M CCDC34 RAMP1 PSMB3 S100A13 ANXA4 BTF3 RPL32 SNRPD1 NFE2L3 EIF3L CAMK2D PHLDA1 MED28 RPL9 PHGDH CADM1 ANGPT2 CCND1 LGR4 RPS24 SERPINB6 AMBP SSBP1 RPL6 GMCL1 RAN CLTA ASAH1 RPL28 RPS15A NPC2 SH3BGRL ZFP36L1 EIF3E RPS2 RPL37 TM4SF4 PRDX6 RANBP1 RPL23A SLITRK4 RPS21 RPS9 RPS4Y1 CBX3 RPL34 NOTCH1 NOTCH2 UGDH MECOM GJA4 EIF4EBP1 BEX3 PSMB1 F3 RPSA PDE11A TCEAL9 RPS11 PABPC1 RPS23 RPS29 PCLAF MYC FRAS1 RACK1 SEPTIN7 MTTP NPY1R BEX1 WWTR1 LMO3 RPL24 SOD1 JCAD SNRPF CCNG1 POMP FUNDC2 TCF7L2 SUB1 PPA1 RRBP1 PPIA SERPINA1 CYB5A PSMA3 ANP32B DECR1 COL21A1 RPL23 AMOT ANTXR1 REST MEST RPL12 KIAA1217 CALD1 CKS1B RPL29 CENPF TMEM98 RPL17 SEC11A ALDH7A1 RPL19 HMGB1 SLC25A3 CCDC198 CNBP ZFP36L2 NPM3 DRICH1 MYOCD TMEM63A COL4A2 LTA4H SSR2 NPM1 LDHB CTNND2 NHS CLDN6 SMIM20 APRT ERH HELLS RPL35A ADD3 RPL14 RPS4X DAB2 DHRS3 HES1 PTMA FSTL1 POLE4 TSPAN6 COX7C NASP CCND2 CD59 POLR2F PARK7 RPLP0 RAB4A RPL26 YAP1 RPS26 RPL31 HMGA1 PPP1CC SKP1 XRN2 TMEM141 HEY1 RPL22 RPL7A PLAAT3 HMGA2 KIRREL2 EIF3D TMEM258 SPINK1 RPS15 NUCKS1 NEXN KRT8 PSMA2 LAP3 RALYL GRIP2 FKBP3 SMC3 NDFIP1 ATP5PO RPS18 HNRNPA1 RPL4 PLEKHH2 ID3 DEPTOR CSRP2 FRZB HMGCS2 RARRES2 RBPJ SRP14 RPS27A FAM162A SERPINF1 ENY2 RPL36A PRDX1 WNK2 ZFHX3 RPL27A HDHD3 PLSCR1 ATF7IP2 WFDC2 RPL38 SMIM14 HSP90AA1 AIF1L TPBG SLITRK2 NHSL1 ETFB UQCRB MORF4L1 HMGB2 RPL13 RPS3A SERPINA5 RPS28 CARMIL1 RPS17
Column: mmc8.xlsx-Duct-ensembl_id

Genes (399): HMGB1 EIF3D GSTO1 RPS10 PSMA3 RPL7A RPLP2 RPL35A UTRN PARD3 RAB4A UGDH RPS28 RPS19 RPL36 KCTD16 EEF2 RPS24 RPL29 NFE2L3 TTYH1 COXFA4 RPL3 IMPDH2 RPS6 CLNS1A PCLAF PHGDH RPS14 ANTXR1 SERPINF1 LARGE1 RPS27A RPL5 TMEM141 COL21A1 LDHB STOML2 PSMB1 ONECUT1 RPL10 PARK7 BEX1 NQO2 CDKN3 SSR2 SRP14 HNF1B MAP7 TMEM106C CCNG1 CBX3 CDK4 SPINK1 CKS1B ALDH7A1 MEST RPL4 ETFB PLIN2 COX7C RPL22 RPL34 LRRN1 TM4SF4 CYB5A BSG RPL28 CTDSPL SOD1 PSMB3 SEPTIN7 HEY1 EIF3H LGR4 RPL23 RPL11 CTSL RPL13A RPS17 CLTA GJA4 ANP32E RPL15 RPS4Y1 CLDN6 EIF2S3 YAP1 CCDC34 RPL22L1 SNRPD2 RPS13 SLC4A4 DDOST SKP1 PPIA RPS16 NOTCH1 HNRNPA1L2 KIAA1217 PHLDA1 LTA4H RPL18 AMOT GRIP2 MAGI1 RPS18 TUBB NPY1R EIF3F NDUFS5 SSBP1 SPOCK1 SNRPD1 TKT HMGA2 PDE3A PSMB7 SH3BGRL RPL8 MGST1 AMBP CALD1 PTPRU RANBP1 TPRKB RPS15A RACK1 RARRES2 STAR HMGCS2 ZFP36L2 RPS27 PRDX6 ID2 ERGIC3 NR6A1 KIRREL2 ATP5MC2 PSMA2 GNG5 NOTCH2 RPL32 RPS2 RAB34 UQCRB RPS12 PABPC1 RPLP0 APRT NDUFB9 SMIM14 AHCY NUCKS1 FSTL1 SPINT2 HSPE1 B2M RPL9 TMEM123 WWTR1 PSMA4 TMEM258 SERPINB6 PPA1 ATP5PO CAMK2D NDFIP1 RAMP1 TSPAN6 EIF4EBP1 SVIL NEXN HELLS RPL38 RPS11 DECR1 KRT18 LMO3 RPL19 ZFP36L1 RPL31 ATF7IP2 PLAAT3 LYPD6 RPS21 CCDC198 ANXA4 RPL7 NUCLEOLIN CCND2 GCSH FAM162A TOP2A TFF3 ERBB3 RPL23A EIF3M WEE1 NOP53 FRMD4A RPS8 CIRBP GAPDH RBPJ FN1 IGF2 HMGA1 PRDX4 RPS4X ZFHX3 RAB13 RPL24 FRAS1 CD59 CD63 CLIC1 TPI1 MYOCD MORF4L1 SEC11A NACA RPL18A SLITRK4 LAPTM4B RPL12 NASP PSMB4 F3 HNRNPA1 SMC3 COL4A2 CADM1 POMP MACROH2A1 GATM CCND1 SERINC5 SERPINA5 ECE1 FZD7 RPL13 TMSB15A RPS9 RPL17 WFDC2 ERH RPL35 SLC25A3 RPS25 RTRAF DNAJC15 FLRT2 RPS29 CNN3 ID3 EIF3L ANP32B CYBA OSTC SRI CD99 RPL30 EEF1E1 RPL26 PFDN5 CSRP2 RPL36A CNBP BMP7 FAU SNRPF CKS2 TRIM71 CENPF GNPDA1 FBL RAN NHS FKBP3 SUB1 POLR2F GLUL RPL10A RPSA LAPTM4A RPL27 DEPTOR RPA3 RPS5 COL2A1 APEX1 COL4A5 RPL14 COX4I1 MTTP CARMIL1 RPL37 ANGPT2 SMIM20 SOX6 POLE4 RPLP1 STAT1 RPL21 TPGS2 DRICH1 HMGB2 SOX9 TGFB2 TCEAL9 ASAH1 AIF1L H2AZ2 RPS15 MYLIP HES1 GDE1 RSL1D1 NPC2 DAB2 WASF3 RNF5 PLEKHH2 RPS26 FUNDC2 REST KRT8 H3-3A DLK1 EIF3E PPP1CC DLL1 DEK WNK2 LYPD6B HDHD3 HSPD1 NPM1 LAP3 BEX5 TPBG BTF3 LARS1 HSP90AB1 XRN2 RPL27A PLSCR1 RPS20 SPTLC3 JAG1 JCAD GMCL1 TTN TMEM63A MED28 RESF1 NME1 ENY2 SNRPE CLU NAP1L1 RPS23 FRZB NPM3 LSM5 ADD3 EEF1D BEX3 EEF1A1 CALB1 CNIH1 RALYL S100A13 RRBP1 SERPINA1 TMEM98 PDE11A EEF1B2 RPL6 DHRS3 NHSL1 RPS3A NBEAL1 MYC CTNND2 NMT2 UBA52 SLITRK2 TCF7L2 RHOU RPS7 PTMA GSTP1 RPL39 PRDX1 MECOM GYPC HSP90AA1
Column: mmc8.xlsx-Duct-gene

Genes (448): TMEM97 EMX2 CLIC1 CDH3 ZNF503 S100A10 NFIB RPS11 EEF1A1 PSMA4 RPS12 RPS16 RPS8 TAGLN RPL35A RPS20 CIRBP RPS14 PFN1 DSTN RPS27 TPT1 SVIL EIF3L RPL23A UBE2E3 RPL7A RAB34 PFDN5 NACA CCNG1 HNRNPDL COXFA4 EDF1 RGS10 YAP1 DDIT4 GRIA4 VDAC2 GPC3 SF3B6 IFI16 ZFP36L1 RPL22 VDAC1 TSPAN6 MED28 IFITM3 HAPLN1 GMPR2 PTMA HMGA1 NPM1 HES1 RPS15A GINS2 RAB13 RPL10 CENPF TUBB ETHE1 ARMCX6 SMAGP CDCA7 PTPN14 SEMA5A TGFBI IER2 HSPD1 TSTD1 FAM3C TMEFF2 MRPL11 RPL32 SNRPD2 PHLDA1 NSG1 PSME1 COL3A1 UBE2D1 LNP1 HNRNPC RPL36 DEK DUT IGBP1 NRP2 NTF4 BCAM CREG1 TMEM258 ARPC2 PPP2R2B PTTG1 S100A16 GAS1 KLHL32 RPS10 TTC3 EIF3H ANXA3 TPM2 ANXA1 LSM7 GATA3 C1orf56 MT2A GYPC PRSS8 RHOC FBN2 NUCLEOLIN MRPL10 LRRN1 RPL9 EIF3D BIRC5 RPLP2 TMEM54 EIF3F DTYMK IGDCC3 MEIS2 RPS24 HMGN3 CCT8 ELOVL6 HOXA1 ELF3 DAPK1 TFAP2A COL1A2 CNBP ATP5PO RPL39L NBEAL1 PSMB7 PPIA PRDX6 PEG3 PCDH7 GGCT HMGN2 PDLIM7 CDK4 RPS15 SNRPF ZNF462 RPRM RPL23 RPL18A ANP32E HBE1 COMMD6 ID1 EEF2 LDHB RPS3A SLC25A6 SNRPD1 AHNAK MRPS6 CDC42SE1 RPLP1 HMGB1 AIF1L MAD2L1 RPL38 SLC38A1 LDAF1 ATP5MC2 RPS9 GAPDH ATP5MC3 GDI2 ID3 EIF3M KRT18 FOS RPL19 RBMX GPX8 QPRT CLDN4 FEZ1 FTH1 RPL39 FERMT1 RPL13 MPPED2 MDK SYNE2 COL5A2 RPL28 PERP RPS25 SNRPE TNNT1 PPA1 HMGB2 RPS13 TFAP2B REST KRT19 SEMA3D LY6E SPINT2 ALDOA SCUBE3 LIN28A PSMA2 MGST1 CENPW RPS4X RPL31 TPX2 LIMCH1 RPL6 TCF7L1 ASPM SSR3 CCNB2 SNAI2 CRABP2 ARLN HAUS1 STAP2 RPL34 UQCRB RPS28 FXYD3 ANK3 MRPS27 HMGA2 RIMKLB RPL26 RPL35 PPIL3 CTDSPL PBX1 HLA-C LSM6 SLC2A3 MOB3B CTSC RPA3 CLDN7 RPS18 ATP5PB MDFI NABP1 PDLIM1 C1orf21 RPS23 RPL37 HINT1 UXT NLGN4X TAX1BP1 NASP RPS4Y1 RPL3 HOXB5 TMEM106C EIF3K ERGIC3 RPL29 SEC11A RPL14 TPGS2 SUMO2 POLR1D LSM5 NR2F2 RPL24 CKS1B PTRHD1 MYL12A RSL1D1 AKR1B1 CCNB1 HSPB1 RPL8 RPS6 ANP32B RPL7 BCAT1 SEMA3A RACK1 SSR2 SULT1A1 RPS29 DDOST RPL4 SRSF3 LAPTM4A ARHGAP29 CALD1 COX4I1 S100A11 TPD52L1 RSL24D1 SLC25A3 BTF3 ABRACL LITAF RPL17 RPL21 MRPL51 UTRN TUBA1C RPL12 OSTC MMS22L RPL11 BZW2 RPL15 PHGDH ATP5F1A SKA2 EEF1D CA3 KRT8 HNRNPA1 TPRKB TMEM256 IGFBP6 NPM3 GMNN RPS2 MACROH2A2 PHB2 IMPDH2 SLC25A5 AP1M2 C19orf33 EFNA5 PRTG PCNA LRRC1 CXCL14 BEX3 KIF20B SLC34A2 GLI3 RPL5 NAP1L1 ZFHX4 CLNS1A RAN PTN RPS27A CDV3 EIF3E UBE2C RIPPLY3 SEMA3E TACSTD2 CYP1B1 SPARC BLOC1S1 RPL30 LRRCC1 LSM4 NPC2 NDUFS5 HNRNPA1L2 SLC38A2 RPS26 DAG1 TMEM14C HOXB1 FAU RTRAF VAMP8 LYRM4 MYL12B RPS17 GSTP1 ANXA2 LSM2 NOP53 EEF1B2 PSMB1 RPL10A IGFBP2 PLXDC2 LTA4H CENPN FMR1 RPLP0 RBM3 RPS7 RPL13A RCSD1 PDGFC RPS19 RPL18 FBL RAB25 APEX1 ATP5F1C UBXN1 PPP1R3B CLTA RPL41 HSP90AB1 TKT TPM1 CSRP1 FNDC5 RPL36A RPS21 FSTL1 RPL27A AXL H2AZ1 TCEAL7 TNFRSF12A COX7C NUCKS1 RAD23B TAX1BP3 CLDN6 SERPINH1 OXA1L TRIL TOP2A FREM2 CNN2 PCLAF NUSAP1 UBA52 SNU13 RPSA RPL27 EIF2S3 SMIM26 ARL4C ST6GAL2 ISYNA1 RPS5 ORC6 EDNRA QARS1 PPP1CC KPNA2 SNCG
Column: mmc8.xlsx-Unknown-ensembl_id

Genes (447): CENPF IMPDH2 GSTP1 UTRN TOP2A S100A11 TUBA1C RPL23 AP1M2 SLC25A5 HAPLN1 LSM2 SLC34A2 RSL24D1 ALDOA RAN TPM1 EEF1D SERPINH1 EIF3L NACA RPL34 GINS2 PFN1 RTRAF MED28 STAP2 TNNT1 RAB13 MPPED2 NDUFS5 PTRHD1 POLR1D LY6E PHLDA1 AHNAK MDFI HNRNPA1 AIF1L LRRN1 HLA-C PPIA HMGN2 COX4I1 FOS CREG1 TPRKB NAP1L1 PDLIM7 CTDSPL HSP90AB1 CTSC HNRNPC OSTC MDK PERP RSL1D1 TCF7L1 SLC2A3 EIF3E HMGB2 ATP5PB CLNS1A BIRC5 PPP1R3B DAG1 CDH3 SNAI2 GGCT RPS4Y1 IGFBP2 CKS1B PTN RPL8 SLC38A1 TMEM106C FREM2 HMGB1 MMS22L CSRP1 CLTA UBA52 SULT1A1 RPS3A PFDN5 CCNB1 ARLN PSMB1 FAM3C HMGA2 TPD52L1 RPL39L EEF2 PTPN14 TPX2 RHOC RPL27A VAMP8 COXFA4 NUSAP1 ANXA3 RPS26 PPP2R2B NOP53 SEMA5A PPP1CC PDLIM1 KLHL32 C1orf56 RAB25 SVIL SPINT2 RPS21 TPGS2 KRT18 LSM4 RPS15 COL1A2 SLC38A2 COL3A1 TAX1BP3 RPS24 SEC11A MRPL51 NPC2 HNRNPDL HNRNPA1L2 EIF3D DSTN EDNRA RPS23 NUCLEOLIN GPC3 RPL36A RPS2 FMR1 RPL11 SKA2 RPL36 RPL18A NPM3 CLDN6 PHGDH GAPDH RPL24 DDOST RGS10 RPS7 RPL41 RAB34 MEIS2 RPS5 RPL26 RPS28 TFAP2B SRSF3 RPL29 TMEM258 KPNA2 CDC42SE1 LDAF1 ID3 RAD23B SUMO2 CDV3 AKR1B1 SNU13 ID1 TSTD1 LTA4H ANXA2 EFNA5 DEK UQCRB COX7C ARPC2 PBX1 EEF1A1 CCT8 GMNN RIPPLY3 VDAC1 UBE2D1 LAPTM4A GATA3 RPL28 CCNB2 LITAF ERGIC3 CENPW RPL7 NBEAL1 FTH1 TAGLN HOXB1 RPRM TTC3 HOXA1 FEZ1 RPL10 TAX1BP1 IER2 RPL35A ELOVL6 ORC6 TNFRSF12A RPL9 RPS13 PHB2 GMPR2 COMMD6 ATP5MC3 PSMA4 IGBP1 GDI2 MYL12B PDGFC LYRM4 PSMA2 PCDH7 RPL27 IFI16 PEG3 MRPL11 BCAM CCNG1 PCLAF SLC25A6 MRPS27 FBN2 PSME1 DUT RPS27 FNDC5 LDHB PRDX6 SSR3 RPL10A FBL PRSS8 ATP5PO RPL14 RPL6 PCNA ST6GAL2 ZNF462 ANP32B RPSA TMEFF2 ANXA1 RPS10 LRRC1 PTTG1 RPS17 ZNF503 ETHE1 AXL CLDN4 S100A10 ARHGAP29 SMAGP EDF1 MAD2L1 SF3B6 NPM1 RPA3 MGST1 ANK3 RPS11 TPT1 HAUS1 BEX3 MOB3B HMGN3 RPS29 PSMB7 RPL15 RACK1 RCSD1 LNP1 HSPB1 RPS8 UBXN1 LSM7 FERMT1 CNBP TACSTD2 RPL22 RPL31 NSG1 SNCG ATP5F1C RBMX NUCKS1 H2AZ1 DAPK1 LRRCC1 TGFBI NLGN4X TPM2 BCAT1 CALD1 SEMA3D RPL21 RPS9 SEMA3A TKT TMEM54 ASPM QPRT RPL13 COL5A2 UBE2E3 RPL19 C1orf21 LSM5 RPS16 MRPS6 BTF3 CLDN7 RIMKLB SMIM26 NR2F2 LIMCH1 SEMA3E SPARC ZFHX4 SCUBE3 RPS15A CIRBP PTMA HES1 EEF1B2 DDIT4 RPLP0 SLC25A3 EIF3M BZW2 YAP1 GRIA4 TCEAL7 MT2A RPL23A RPL13A EIF3K GPX8 CRABP2 GLI3 ARL4C DTYMK EIF3H NTF4 CXCL14 BLOC1S1 TRIL SYNE2 IFITM3 ZFP36L1 SNRPF APEX1 EMX2 TMEM256 TMEM97 KIF20B RPL37 HBE1 REST S100A16 RPL3 TUBB RPL4 SNRPD2 C19orf33 KRT19 RPS20 RPS4X FSTL1 NASP RPS14 RPL7A OXA1L ISYNA1 EIF2S3 CDK4 SSR2 RPS27A ABRACL CYP1B1 CDCA7 IGFBP6 PPA1 RPL38 NFIB NABP1 ATP5MC2 RPL32 PLXDC2 PPIL3 PRTG SNRPD1 FXYD3 RPL39 ANP32E UXT CENPN SNRPE RPS18 CLIC1 RPL5 UBE2C RPL30 HOXB5 IGDCC3 KRT8 RPL12 RPLP1 ELF3 TMEM14C GYPC MRPL10 LSM6 HSPD1 ATP5F1A CA3 RPS12 VDAC2 RPS19 TSPAN6 FAU TFAP2A LIN28A MYL12A HMGA1 MACROH2A2 CNN2 RBM3 RPS25 RPLP2 ARMCX6 NRP2 RPS6 RPL17 HINT1 GAS1 RPL35 EIF3F RPL18
Column: mmc8.xlsx-Unknown-gene

Paper: PMC6294286 (part 2 of 2)
